Source: Rummagene, which extracts columns of genes from supplementary tables. Genes are given as human symbols even where the study used another organism, and not in the table's order.

Genes (8): ADH1A, ADH4, CYP1A1, EPHX1, GSTP1, NAT2, NQO1, NQO2
Column: v1.xml-Table_2-Gene

Paper: PMC3115705
